Paper: PMC10618892
Gene lists read by software from the paper's tables and supplementary files (Rummagene). Names were converted to human gene symbols, whatever the organism studied; row order is not kept.

Column: CLT2-13-e12308-s001.docx-1-Gene_symbol
Caption: Stockholm, Sweden, as previously described. 14 Inclusion and exclusion criteria are given in Table **S1**  Supporting Information S1  Click here for additional data file
Genes (31): TSLP TGFB1 NRTN TGFA CXCL11 STAMBP IL22RA1 FGF5 TNF IL2 AXIN1 CCL25 TNFRSF11B TNFSF14 IL20 IL1A IL24 IL5 SULT1A1 LIF IL33 PLAU ADA ARTN TNFSF12 IL20RA IL4 IL13 TNFSF11 FGF19 IFNG

Column: CLT2-13-e12308-s001.docx-1-Gene_symbol_1
Caption: Stockholm, Sweden, as previously described. 14 Inclusion and exclusion criteria are given in Table **S1**  Supporting Information S1  Click here for additional data file
Genes (30): KITLG CST5 CD40 LIFR GDNF CD5 CXCL5 CXCL1 FLT3LG IL7 IL10 CXCL10 NGF TNFSF10 CCL3 IL6 CD8A OSM IL2RB CCL4 CCL2 HGF IL12B CCL11 MMP10 CXCL8 VEGFA LTA MMP1 CSF1

Column: CLT2-13-e12308-s001.docx-1-Gene_symbol_2
Caption: Stockholm, Sweden, as previously described. 14 Inclusion and exclusion criteria are given in Table **S1**  Supporting Information S1  Click here for additional data file
Genes (27): CXCL6 IL17C CCL19 CX3CL1 CD274 SLAMF1 CD244 IL18 IL15RA IL17A IL10RA CXCL9 DNER S100A12 CDCP1 TNFRSF9 IL10RB CCL23 IL18R1 CCL28 CCL20 SIRT2 CCL7 CASP8 FGF21 CD6 FGF23

Column: CLT2-13-e12308-s001.docx-2-Proteins
Caption: Stockholm, Sweden, as previously described. 14 Inclusion and exclusion criteria are given in Table **S1**  Supporting Information S1  Click here for additional data file
Genes (34): CXCL9 CXCL1 TGFB1 IL12B CCL20 CCL3 CD40 DNER CASP8 IL17A IL2RB CCL2 CST5 CD6 CXCL6 IL10RA CCL19 SLAMF1 TNFRSF9 IL10RB CCL13 TNFRSF11B CXCL5 TNFSF11 CCL25 CCL11 PLAU CCL4 CD244 CSF1 KITLG CD5 TNFSF10 NTF3

Column: CLT2-13-e12308-s001.docx-2-Proteins_1
Caption: Stockholm, Sweden, as previously described. 14 Inclusion and exclusion criteria are given in Table **S1**  Supporting Information S1  Click here for additional data file
Genes (31): CD8A NGF CDCP1 FGF19 LIFR MMP10 CX3CL1 AXIN1 SIRT2 CCL7 S100A12 IL17C CD274 ADA TNFSF14 GDNF IL18 IL6 STAMBP VEGFA HGF IL10 TGFA TNFSF12 CXCL10 IL7 CCL8 CCL28 CCL23 CXCL11 OSM

Column: CLT2-13-e12308-s001.docx-4-Abbreviation
Caption: Stockholm, Sweden, as previously described. 14 Inclusion and exclusion criteria are given in Table **S1**  Supporting Information S1  Click here for additional data file
Genes (9): IL6 OSM AXIN1 CASP8 FGF21 SIRT2 TNFSF11 CXCL10 IL10
